Gene lists read by software from the paper's tables and supplementary files (Rummagene). Names were converted to human gene symbols, whatever the organism studied; row order is not kept.

Genes (10): RPS17, RPS5, RPS23, RPS21, RPS13, RPS16, RPS18, RPS19, RPS15, RPS20
Column: v1.xml-Table_4-Item

Paper: PMC13503305
